Paper: PMC4822871
Source: Rummagene, which extracts columns of genes from supplementary tables. Genes are given as human symbols even where the study used another organism, and not in the table's order.

Column: pone.0153140.s002.xls-Table_S2-Unnamed_2
Caption: high confidence proteins and for comparison between NR and R patients (Fig 1 and **S2 Table**)  Proteins significantly different between NR and R patients with RA treated with ADA.(XLS)  Click here for additional data file
Genes (9): ABI3BP C3 CFL1 HPX SH3BGRL3 TAGLN2 TCFL5 TPM3 TPM4
